Paper: PMC11268447
Source: Rummagene, which extracts columns of genes from supplementary tables. Genes are given as human symbols even where the study used another organism, and not in the table's order.

Column: iovs-65-8-37.nxml-Table_2-Gene
Genes (7): APC, ARID1A, CTNNB1, LIMCH1, PPP1R10, RNF43, SPG11

Column: iovs-65-8-37_s002.pdf-0-Unnamed_0
Genes (9): DCT, MITF, MLANA, PMEL, RAB32, RAB38, SOX10, TYR, TYRP1
